Paper: PMC9495737
Source: Rummagene, which extracts columns of genes from supplementary tables. Genes are given as human symbols even where the study used another organism, and not in the table's order.

Column: biomedicines-10-02118.nxml--Corrected_Gene
Genes (9): COL7A1 FERMT1 COL17A1 LAMB3 CARD14 KRT1 KRT10 GJB2 KRT14
